Paper: PMC8813959
Gene lists read by software from the paper's tables and supplementary files (Rummagene). Names were converted to human gene symbols, whatever the organism studied; row order is not kept.

Column: Table_1.docx-0-BRCA1
Caption: Click here for additional data file
Genes (5): CCND1, CDK4, CDK6, CCNE1, BRCA2

Column: Table_1.docx-0-CDKN2A
Caption: Click here for additional data file
Genes (5): CHEK1, CHEK2, CTNNB1, EGFR, ERBB2

Column: Table_1.docx-0-ERBB4
Caption: Click here for additional data file
Genes (5): FGFR2, ESR1, FGFR1, IDH1, FGFR3

Column: Table_1.docx-0-IDH2
Caption: Click here for additional data file
Genes (5): KDR, KIT, KMT2C, JUN, JAK2

Column: Table_1.docx-0-KRAS
Caption: Click here for additional data file
Genes (5): MDM2, MEN1, MAP2K1, MDM4, MET

Column: Table_1.docx-0-NOTCH1
Caption: Click here for additional data file
Genes (5): PIK3CB, PDGFRA, NRAS, PIK3CA, PALB2

Column: Table_1.docx-0-PTEN
Caption: Click here for additional data file
Genes (5): RAD50, RB1, RAD51, RET, ROS1
